Paper: PMC6530644
Gene lists read by software from the paper's tables and supplementary files (Rummagene). Names were converted to human gene symbols, whatever the organism studied; row order is not kept.

Column: ksmcb-42-345.nxml--Genes
Caption: SYBR Green Supermix and a CFX96 qPCR instrument (BioRad, USA). Primers are listed in **Table 2**  List of primers utilized for qRT-PCRGAPDHCDH8FZD5GSTT1PDE4BWNT2CCNG1SLC4A8RPL17
Genes (9): CCNG1 CDH8 FZD5 GAPDH GSTT1 PDE4B RPL17 SLC4A8 WNT2
